Paper: PMC10806268 (part 55 of 167)
Source: Rummagene, which extracts columns of genes from supplementary tables. Genes are given as human symbols even where the study used another organism, and not in the table's order.

Column: mmc5.xlsx-h_all_v2022_1_Hs_symbols-Unnamed_147
Genes (1295): A2M, ABAT, ABCB1, ABCB11, ABCC2, ABCG8, ABL1, ACD, ACE, ACE2, ACOD1, ACSBG2, ACSF3, ACSM3, ACSM5, ACTA1, ACTN1, ACTN2, ACTN3, ACVRL1, ADARB1, ADCYAP1, ADGRB2, ADGRE3, ADGRG1, ADH1C, ADI1, ADIPOQ, ADM, ADNP, ADORA2B, ADRA1A, ADRA2A, ADSL, AGK, AGT, AGTR2, AHI1, AIF1, AIFM1, AKR1B10, AKR1C1, AKR1C2, AKR7A3, AKT1, ALCAM, ALG5, ALKBH1, ALMS1, ALOXE3, AMBP, AMOT, AMPH, ANAPC11, ANAPC16, ANK3, ANKRD42, ANKRD50, ANXA13, ANXA2, ANXA5, AP1G1, AP3B1, APBB1, APLP2, APOA1, APOA2, APOC2, APOE, APOL1, APPL1, AQP4, ARF1, ARFGEF1, ARHGAP27, ARHGAP8, ARHGEF10, ARHGEF10L, ARHGEF12, ARHGEF25, ARHGEF7, ARID4A, ARL4D, ARL8A, ARNT, ARRB2, ASB1, ASL, ATF2, ATP11B, ATP1A1, ATP1A2, ATP2B1, ATP2B2, ATP5MF, ATP6V0A1, ATP6V0E1, ATP6V1G2, ATPSCKMT, ATRAID, ATXN7L3, AVPR2, B2M, B3GALT4, BACE2, BACH1, BAD, BAG6, BARHL1, BAX, BAZ1A, BBC3, BCAR1, BCL2, BCL2L1, BECN1, BEST1, BGLAP, BGN, BIK, BIN1, BIN2, BIRC7, BLCAP, BLK, BMP10, BMP2, BMP6, BMP7, BMPR1B, BMX, BPGM, BPNT2, BRAF, BRCA1, BRCC3, BRIP1, BRSK2, BSG, BTBD1, BTG2, BTK, BUB1, C14orf39, C1QBP, C1QTNF3, C1QTNF4, C2CD3, CACNG7, CACNG8, CALM1, CALM3, CAMK1, CAMK2B, CAMK4, CAMSAP1, CAPZA2, CARD10, CARD11, CARD9, CASP1, CASP8AP2, CASR, CAV1, CAV2, CAV3, CAVIN2, CBARP, CBFA2T3, CBL, CBS, CCAR2, CCBE1, CCDC186, CCDC39, CCDC66, CCDC88C, CCL11, CCL21, CCL5, CCN5, CCNB1IP1, CCNF, CCR7, CCR8, CCT6A, CD209, CD40, CD74, CDC14B, CDH24, CDK5R2, CDKL5, CDT1, CEACAM1, CEACAM5, CEND1, CEP164, CES2, CFAP58, CFAP69, CFP, CHD2, CHMP4C, CHMP5, CHRM1, CHRM2, CHRNA10, CHRND, CHST2, CHUK, CKM, CKS1B, CLASP1, CLCN6, CLCNKA, CLDN1, CLDN18, CLDN4, CLDN9, CLEC4D, CLEC7A, CLN3, CLN5, CLOCK, CLPSL1, CLPTM1L, CLTC, CLU, CNGA2, CNIH2, CNOT10, CNR1, CNTN4, CNTN6, COL14A1, COL16A1, COL1A1, COL28A1, COL4A5, COL5A1, COL9A1, COLGALT1, COMMD7, COX6B1, CPAP, CPB2, CPN1, CPNE6, CPT1C, CR1, CRACD, CRB2, CREB1, CRHR2, CRKL, CROCC, CRX, CRY2, CRYBB2, CSF1R, CSF3, CSN2, CSNK1A1, CST1, CSTB, CTAGE15, CTBP2, CTDSP1, CTHRC1, CTNNBIP1, CTPS1, CTSH, CTSK, CUBN, CXCL10, CXCL9, CXCR4, CYC1, CYP11B1, CYP26B1, CYP27B1, CYP2C9, CYP2U1, CYP4F2, CYP51A1, CYP7B1, DAB2IP, DACT1, DAG1, DAPP1, DAXX, DBH, DCAF12, DCC, DCTN1, DCTN5, DDIT3, DDX21, DDX3X, DENND1A, DGAT1, DHCR24, DHFR, DHH, DHODH, DHTKD1, DKK3, DLG1, DLG3, DLL1, DLX1, DLX5, DNAAF1, DNAJB4, DNAJC10, DNAJC3, DND1, DNMT3B, DOCK2, DOCK7, DPEP1, DPH1, DPP10, DPP6, DPY19L1, DRC11L, DRC7, DRD3, DSG1, DTNBP1, DUSP3, DYNC1I1, DYRK1A, E2F1, E2F3, E2F7, ECM1, ECSCR, EDN1, EDN3, EEF2K, EFNA3, EFNA5, EGF, EGFR, EGR1, EGR3, EID1, EIF2S3, EIF3A, EIF4A1, EIF4E1B, EIF4EBP1, EIPR1, ELANE, EME2, ENTPD2, EOMES, EP400, EPB41L3, EPHA2, EPHA7, EPHB1, EPHX2, EPO, EPX, ERAL1, EREG, ETS1, EVX1, EXD2, EXOSC9, EXT1, EZH2, EZR, F2RL1, F9, FAM161A, FAM20C, FAN1, FARSA, FASN, FASTKD3, FBLN1, FBXL16, FBXL6, FBXO21, FBXO22, FBXO45, FBXW11, FCGR2B, FCGR3A, FDFT1, FER, FFAR3, FGD4, FGF1, FGF10, FGF12, FGF6, FGF8, FGFR1, FHIP1B, FHL2, FHOD1, FITM1, FKBP1B, FLNA, FLVCR1, FN1, FNIP1, FOLR1, FOXC2, FOXF1, FOXF2, FOXN2, FOXO1, FOXO3, FSHR, FTO, FUT4, FZD6, FZR1, GABRR1, GADD45A, GAL, GAL3ST3, GALM, GALNT9, GALR2, GALT, GAPDHS, GAPVD1, GATA1, GBA1, GBF1, GBP6, GCG, GCLC, GDF3, GDF5, GDI1, GET3, GH1, GHITM, GHR, GHSR, GIT1, GJA5, GJA8, GJB2, GJB4, GK, GMPR2, GNAI2, GNAI3, GNAS, GNG8, GNGT1, GNGT2, GNL3, GOLGA2, GOT2, GPER1, GPHN, GPR132, GPR137B, GPR65, GPRC5C, GPS2, GPX1, GRAMD2A, GREB1L, GREM1, GRIA1, GRK6, GRPR, GSC, GSK3B, GSKIP, GSPT1, GSTA1, GSTK1, GSTP1, GSTT2B, GTF2E1, GUCA1ANB-GUCA1A, GUCY1A2, H2AC7, H2BC1, H2BC15, H2BC3, H3-4, H3C1, H3C10, H3C15, H3C3, H4C6, HADH, HARS1, HBB, HBEGF, HCN2, HCN3, HDAC10, HDAC2, HDAC9, HES1, HESX1, HIP1R, HIPK2, HLA-DOB, HLA-DPB1, HLA-DRB5, HLA-G, HM13, HMGB1, HMGB3, HMGCR, HOXA2, HOXD9, HPCA, HRG, HS3ST3A1, HS3ST5, HSD17B7, HSPA8, HSPA9, HSPB1, HSPB6, HSPD1, HTR2C, HTR3A, HTR7, HVCN1, IDE, IDI1, IFI35, IFNA2, IFNA6, IFNL2, IFNW1, IFRD1, IFT54, IFT57, IGF2, IGF2R, IGFBP3, IGSF9, IKZF4, IL10, IL12RB2, IL13, IL1A, IL1B, IL2, IL21, IL23A, IL27, IL27RA, IL2RA, IL3, IL36A, IL36RN, IL4, IL4R, IL6, ILK, ILRUN, IMMP2L, IMPG2, INCENP, INPP4B, INPP5B, INPP5J, INS, INSIG2, INSR, IQCB1, IQSEC3, IQUB, IRAK3, IRAK4, IRGM, ISL1, ITGA3, ITGA6, ITGA7, ITGB1BP1, ITGB8, ITIH3, ITPR1, JAG1, JAK2, JAM2, JDP2, JUN, KAT2A, KAT5, KAT6B, KCNA1, KCNAB1, KCNC1, KCND2, KCNE2, KCNG2, KCNH2, KCNH4, KCNH5, KCNK1, KCNK9, KCNN2, KCTD10, KCTD9, KDM4D, KDM6B, KDR, KERA, KIF14, KIF15, KIF18A, KIF18B, KIF19, KIF21B, KIF25, KIF2B, KIF3B, KIF6, KIF9, KLC3, KLF10, KLF8, KLHL42, KLK7, KRIT1, KRT13, KRT18, KRT222, KRT35, KRT6B, KRTAP4-5, KRTAP5-6, KYAT3, LAMP3, LAMP5, LARP1, LARP4, LDHB, LDLR, LEP, LEPROTL1, LGALS3, LHFPL2, LHX2, LIG4, LIPC, LLPH, LMBR1L, LMNB2, LMOD1, LMTK2, LMTK3, LOC102723407, LRP1, LRP2, LRP4, LRP5, LRRC10, LRRC15, LRRK2, LSM2, LSM5, LYN, LYPD1, LYPLA2, LYZ, MAD1L1, MAGOH, MANBA, MAP2K1, MAP2K4, MAP3K10, MAP3K13, MAP3K7, MAPK1, MAPK3, MAPT, MARCKSL1, MAST2, MAU2, MAVS, MAX, MBP, MBTD1, MCM2, MCOLN1, MDM4, MECP2, MED1, MEF2D, MESP2, MEST, MET, MFRP, MGAT5, MGLL, MICAL1, MICOS13, MID1, MKLN1, MLKL, MLYCD, MME, MMP1, MMP17, MORC1, MOSPD2, MPL, MPO, MPPE1, MRPL15, MRPL52, MRPS9, MSGN1, MSH2, MSX1, MSX2, MT-ATP6, MT1H, MTOR, MTUS1, MUL1, MYBPC3, MYO9B, MZT1, NABP2, NANOG, NCAM2, NCK2, NCKAP1L, NCS1, NDRG4, NDUFA6, NDUFAF3, NDUFB2, NDUFS1, NDUFV1, NDUFV2, NDUFV3, NEFL, NEMP1, NFS1, NFYB, NHERF1, NINL, NIPBL, NKD2, NKX2-5, NKX3-1, NLRP6, NMI, NNAT, NOA1, NOCT, NOMO3, NOS1, NOTCH1, NOX4, NPEPPS, NPFF, NPLOC4, NPM1, NPTN, NPY, NQO1, NR1D1, NR1H4, NR2F2, NR4A1, NRARP, NRDE2, NREP, NRG1, NRK, NRP1, NRROS, NRXN3, NSDHL, NSF, NSG2, NT5C2, NT5C3B, NT5E, NTF3, NTRK1, NUDT1, NUF2, NUP188, NUP214, NUP58, NUP62, OFD1, OLAH, OOEP, OR12D1, OR1I1, OR1S2, OR2L2, OR2T33, OR2T4, OR4X1, OR8K1, OSBP, P2RX1, P2RX4, P2RY1, P2RY6, PABPC1, PACRG, PAK2, PAK6, PALLD, PAQR8, PARVA, PAWR, PAX2, PBX1, PC, PCDHGB7, PCM1, PCSK4, PCSK9, PDGFA, PDGFB, PDK4, PDPK1, PDYN, PENK, PEX7, PFKFB2, PHLDB1, PHPT1, PIAS4, PIGG, PIGL, PIGQ, PIK3C2A, PIK3C2G, PIK3CD, PIN4, PINK1, PITPNM1, PIWIL1, PKD1, PKD2L1, PKNOX1, PLA1A, PLA2G10, PLA2G2F, PLA2G3, PLA2G4F, PLCD4, PLCG2, PLD3, PLEKHF2, PLGLB2, PLK1, PLN, PLPP4, PLSCR1, PLXNA4, PLXNB2, PMAIP1, PMF1, PMM2, PNMA5, PNPT1, POGLUT3, POLD2, POLE, POLR2D, POLR2I, POU3F3, PPARGC1B, PPP1CB, PPP1R10, PPP1R3B, PPP1R3D, PPP2CA, PPP2R3B, PPP2R5B, PPP2R5C, PPP3CB, PPP3CC, PPP3R2, PPP6R2, PPT1, PRDM8, PRDM9, PREPL, PRG2, PRIM1, PRKAR2B, PRKCB, PRKCE, PRKCG, PRKCZ, PRKX, PRMT1, PRMT2, PRNP, PROCA1, PSMA1, PSMA2, PSMA7, PSMA8, PSMB3, PSMB9, PSMC3, PSMD10, PSMD2, PSMD6, PSME3, PSMG2, PTEN, PTGER1, PTGR1, PTGS2, PTH, PTK2, PTPMT1, PTPN11, PTPRS, PTS, PUS1, PWWP2A, PYCARD, PYCR2, RAB21, RAB3A, RAB3GAP1, RAB6A, RAB7A, RABIF, RABL2A, RABL2B, RAC2, RAD21, RALB, RANGRF, RAPGEF2, RASAL2, RASGRF1, RB1, RBBP8, RBPJ, RCOR1, RDH10, REEP2, REM1, REN, RET, REXO4, RFNG, RGS2, RHOBTB2, RHOH, RIGI, RIMS2, RITA1, RLF, RNASEK, RNF151, RNF167, RNF217, RNF223, RNF5, ROCK2, RPAIN, RPH3AL, RPL10A, RPL29, RPL7L1, RPS19, RPS27A, RPS27L, RPS29, RPS5, RPS6KA5, RPS6KB1, RPTOR, RTF1, RTN4, RTN4R, RUBCNL, SAMSN1, SARS1, SAT1, SAXO2, SCAF8, SCAP, SCARB1, SCARB2, SCARF1, SCFD2, SCIN, SCNN1A, SCRIB, SDC4, SEC11A, SEC61A1, SEC63, SELE, SELENOS, SELENOT, SEM1, SEMA3C, SEMA4C, SEMA4G, SENP1, SERPINE1, SERPINI1, SETD2, SETD7, SFRP1, SFRP2, SFTPA2, SFTPD, SFXN1, SGMS2, SHANK2, SHH, SHISA6, SHISA7, SHLD2, SHROOM2, SIAH3, SIRT1, SIX1, SLC10A4, SLC10A6, SLC11A1, SLC12A4, SLC15A4, SLC1A1, SLC1A7, SLC22A3, SLC25A19, SLC25A33, SLC25A4, SLC26A5, SLC27A1, SLC27A4, SLC30A10, SLC30A5, SLC30A8, SLC31A1, SLC35B3, SLC35D1, SLC4A10, SLC4A5, SLC5A12, SLC5A6, SLC66A1, SLC6A12, SLC6A13, SLC6A8, SLC7A7, SLC8A1, SLC9A7, SLIT1, SLITRK3, SMAD3, SMAP1, SMARCA2, SMARCD2, SMOC2, SMPD4, SNAI1, SNAI2, SNCA, SNF8, SNRPB2, SNX3, SNX33, SOD2, SOX10, SOX9, SP7, SPA17, SPAAR, SPATA18, SPDL1, SPG11, SPIDR, SPINK1, SPIRE2, SPRED1, SPTA1, SPTBN5, SREBF2, SRRM2, SSNA1, SSTR1, SSX2IP, STAC, STAT2, STAT3, STAT6, STC2, STEAP2, STIL, STIM1, STK17A, STMN1, STOML2, SUMO1, SVBP, SYCE3, SYK, SYNPO, SYT11, SYT13, SYT2, TAF15, TAF6, TAF6L, TAF9B, TAFAZZIN, TAPBP, TAPBPL, TARBP2, TARDBP, TARS2, TAS2R16, TAS2R39, TAS2R50, TBC1D10C, TBC1D20, TBC1D9, TBL1X, TBX1, TBX18, TBX6, TCEA1, TCF7L2, TCL1A, TCTN1, TDP1, TDRD3, TENT2, TERT, TESK1, TEX14, TEX264, TFRC, TGFB1, TGFB2, TGFBR2, TGFBRAP1, THADA, THAP5, THBS1, THY1, TICAM1, TIMELESS, TIPE2, TIPRL, TJAP1, TLCD3A, TLR4, TMBIM1, TMC2, TMC8, TMEM106B, TMEM150C, TMEM161A, TMEM192, TMEM230, TMEM41B, TMOD2, TMOD4, TMSB15B, TMTC4, TNFAIP8, TNFSF12, TNNT3, TNR, TNRC6A, TOGARAM2, TOMM5, TOPAZ1, TOR1AIP2, TP53, TP53INP1, TPH1, TPM1, TPM4, TPST1, TRAF2, TRAF4, TRAF6, TREM2, TRH, TRIB2, TRIM34, TRIM69, TRIM8, TRIOBP, TRMT61B, TRPA1, TRPC3, TRPM2, TRPM4, TSKU, TSPOAP1, TSPY2, TSPYL5, TTBK1, TTC29, TTI2, TTLL9, TTYH1, TUB, TUBA1A, TUBA1B, TUBA3E, TUBB, TUBB2A, TUSC2, TXNL1, TYROBP, UBA52, UBB, UBE2I, UBR1, UBXN2B, UCP2, UCP3, UFL1, ULK4, UNC13A, UQCR10, USO1, USP18, USP26, USP33, USP51, USP9X, VCAM1, VDR, VEGFA, VEGFB, VIL1, VNN1, VPS13B, VPS25, VRK3, VSIR, WBP1, WDR3, WDR82, WHAMM, WNT10A, WNT16, WNT4, WNT5A, XBP1, XCR1, XIAP, XPO4, XRN2, YIPF7, YTHDF1, YY1, ZAP70, ZBED2, ZBTB7C, ZC3H12A, ZC3H4, ZCRB1, ZCWPW1, ZDHHC15, ZFHX3, ZFP36L1, ZFP69, ZFPM2, ZNF418, ZNF451, ZNF615, ZNF622, ZNF658, ZNF675, ZNF816

Column: mmc5.xlsx-h_all_v2022_1_Hs_symbols-Unnamed_148
Genes (1298): AARS1, AARSD1, ABCA2, ABCC8, ABCG1, ABR, ABRA, ABRAXAS1, ACE, ACER2, ACHE, ACKR2, ACOT11, ACSBG1, ACSF3, ACTL6A, ACTN2, ADCY1, ADCY8, ADCY9, ADCYAP1, ADGRG3, ADGRG6, ADGRG7, ADNP, ADPRHL1, ADRB2, ADRB3, ADRM1, AGER, AGO1, AGO3, AGT, AIDA, AK2, AKAP13, AKR1C2, AKT1, AKT2, ALCAM, ALDOA, ALDOC, ALOX12B, ALPI, AMELY, ANAPC16, ANAPC4, ANGPT1, ANKRD23, ANKRD27, ANKRD28, ANO1, ANO4, ANO5, AP2A1, APC, APEX1, APOA1, APOA4, APOE, APOH, APP, APTX, AQP1, AQP9, AR, ARC, ARF4, ARF6, ARHGAP35, ARHGAP6, ARHGAP8, ARHGEF12, ARHGEF18, ARHGEF2, ARHGEF5, ARID2, ARRB2, ARSB, ASAH2B, ASB4, ASCL1, ASIC4, ASPSCR1, ASXL2, ATAD5, ATF2, ATF4, ATF6B, ATG101, ATG14, ATG5, ATG9B, ATP13A2, ATP1A2, ATP1A3, ATP2B2, ATP2B4, ATP5ME, ATP6V0C, ATP6V1B1, ATP7A, ATPSCKMT, ATXN1L, AVEN, AVP, AVPR1B, AXIN1, AXIN2, B3GALNT1, B4GALNT1, B4GALNT2, B4GALT7, B9D2, BAAT, BAG3, BAK1, BANF1, BAX, BBIP1, BBOX1, BCKDHA, BCL10, BCL2, BCL2L1, BCL2L2, BCL3, BECN1, BEND3, BHLHE40, BHMT, BIRC7, BLK, BLOC1S1, BMAL1, BMF, BMP4, BMPR2, BMS1, BNC1, BOLL, BPHL, BPNT2, BRD7, BRK1, BRMS1, BSG, BTK, BTRC, BUB1B, BUB1B-PAK6, C16orf89, C1GALT1C1, C1QTNF4, CA2, CACNG7, CAMLG, CAPG, CAPZB, CARD11, CARTPT, CASK, CASP2, CASP3, CASTOR2, CATSPER4, CAV1, CAV2, CAV3, CBLL2, CBLN2, CBS, CBX5, CCDC22, CCDC63, CCDC88C, CCKAR, CCL1, CCL21, CCL22, CCL28, CCL4L2, CCL5, CCL7, CCN2, CCN4, CCNE2, CCP110, CCR2, CCR9, CCZ1, CD200R1L, CD274, CD2AP, CD34, CD38, CD44, CD47, CD55, CD74, CD99L2, CDC14A, CDC42, CDCA8, CDH22, CDK1, CDK5R1, CDON, CDYL2, CEMIP, CENPH, CENPN, CENPS, CENPT, CEP131, CEP135, CEP290, CHCHD6, CHMP1B, CHMP3, CHMP4A, CHRD, CHRNE, CHST3, CIDEA, CIDEB, CITED1, CKLF, CKMT1B, CKS2, CLCN1, CLCN7, CLCNKB, CLDN14, CLDN19, CLDN3, CLDN9, CLN3, CMTM3, CMYA5, CNGA2, CNGA4, CNOT10, CNOT7, CNOT8, CNR1, CNR2, CNTFR, COA8, COL1A1, COL1A2, COL5A2, COMP, COPE, CORO1C, COX4I1, COX7A1, COX7C, CPEB3, CPEB4, CPNE3, CPS1, CPT1C, CR2, CREB3L1, CREBZF, CRK, CRMP1, CRTAM, CRY1, CRYBB3, CSF2, CSH1, CSNK1D, CSNK1E, CSRP1, CTNNA3, CTNNBIP1, CUL3, CUL4A, CX3CR1, CXCL10, CYB5A, CYB5R3, CYFIP1, CYP19A1, CYP2C18, CYRIB, DAB2, DACH1, DAPK3, DAZAP1, DBNL, DCN, DCTN4, DCUN1D2, DCX, DDI2, DDIT3, DDX3X, DDX5, DEFA1, DENND10, DGAT2, DGKG, DHRS13, DIAPH1, DKK2, DLG4, DLK2, DLL4, DLX2, DLX6, DNAH11, DNAI2, DNAJB1, DNAJC13, DNAJC15, DNM1, DOCK4, DOK1, DOP1A, DPH2, DPM3, DPP4, DPYS, DRD1, DRD4, DTNBP1, DUSP16, DVL1, DYNC1LI1, DYNLT4, E2F1, E2F4, ECHDC1, ECT2, EDN3, EDNRA, EEA1, EFNA4, EGFR, EIF1B, EIF2AK4, EIF3B, EIPR1, ELOC, ELOVL3, ENTPD5, EPHA8, EPHB2, EPN1, EPN2, EPRS1, ERBB2, ERI1, ERO1B, ESAM, ESYT1, ETV3, EXOC3, EXOC8, EXOSC7, EXOSC9, EXT1, EZR, F12, F2, F2R, F3, FAF1, FAHD1, FAM53A, FAT1, FBLN2, FBXL5, FBXL8, FBXO10, FBXO6, FBXW5, FCRL3, FDXR, FEZF2, FGF10, FGF13, FGF2, FGFR1, FHL3, FKBP1B, FLI1, FLNA, FLRT3, FLT3, FNDC3A, FOLR1, FOLR2, FOS, FOXC1, FOXO3, FRZB, FSTL4, FUT7, FXR1, FYN, FZD5, GABRA1, GAD2, GALR1, GART, GATA2, GATA5, GCC2, GCLM, GCNT2, GDAP1, GDF1, GDF15, GDNF, GEMIN2, GET3, GFI1, GFRA1, GH2, GHRL, GIGYF2, GINS3, GINS4, GIP, GIT1, GJA1, GK2, GLG1, GNAI1, GNAL, GNB4, GNG2, GNG4, GNG5, GOLGA4, GOLGA7B, GOLIM4, GOSR2, GPAM, GPAT2, GPC1, GPHA2, GPR107, GPR161, GPR183, GPR37L1, GPR75, GPRASP2, GPX1, GPX2, GRB2, GREM2, GRHL2, GRIA1, GRIN1, GRIN3A, GRINA, GRIP1, GRK4, GRK5, GSN, GSR, GSS, GSTA2, GSTA4, GSTO2, GSTT2B, GTF2H5, H2AC16, H2AC18, H2BC12L, H2BC15, H2BC26, H3C14, H3C2, H3C4, H4C12, H4C5, HADH, HAP1, HCFC2, HCK, HCN3, HDAC1, HELB, HFE, HIGD1A, HIPK2, HLA-A, HLA-DPA1, HLA-DQA1, HLA-E, HMGCS1, HMGCS2, HMOX1, HNF1B, HNRNPU, HOMER1, HOXA5, HOXD13, HPGDS, HPN, HPS5, HRG, HSD17B4, HSD3B1, HSF4, HSP90AB1, HSPB1, HSPE1, HTR5A, ID1, ID2, IFI16, IFNA4, IFNA7, IFNAR2, IFNB1, IFNE, IFNG, IFNL3, IFNLR1, IFT172, IFT20, IFT88, IGBP1, IGFBP4, IK, IL10, IL12A, IL12B, IL13, IL17B, IL17F, IL1B, IL24, IL2RA, IL2RG, IL4, IL4R, IL5, IL6, IL7R, ILDR1, INAVA, INHBA, INHBE, INKA2, INSL3, INSR, INTS3, IP6K2, IPO5, IQCF1, IRAK1, IRF2, IRF6, IRF9, IRS2, ISCA2, ISL2, ITGA11, ITGA9, ITIH4, ITLN1, ITPKA, ITPR2, JAK1, JAK3, JCAD, JUN, KANK1, KANSL2, KAT2A, KBTBD2, KCNA1, KCNA5, KCNAB2, KCNB1, KCNC2, KCND3, KCNG2, KCNG4, KCNH3, KCNIP2, KCNIP3, KCNJ1, KCNJ10, KCNJ2, KCNK2, KCNQ1, KCNV2, KDM3A, KDM5A, KDR, KEL, KIF13B, KIF14, KIF1A, KIF25, KIF26B, KIF27, KIF4A, KLC3, KLF4, KLF7, KLK3, KMT2D, KMT2E, KPNA7, KPTN, KRT15, KRT40, KRT7, KRT74, KRT81, KRTAP13-1, KRTAP5-7, KTN1, LACRT, LAT, LATS2, LGALS9, LGR5, LHCGR, LHX2, LIF, LIN28A, LIPE, LITAF, LMNA, LMOD2, LOXL3, LRAT, LRP1, LRRC8A, LRRK1, LRRK2, LRTM2, LTA4H, LTBP1, LTV1, LY9, LYN, LYZ, MACROD1, MAD2L1, MAGOH, MAK, MAP2K2, MAP2K4, MAP2K7, MAP3K1, MAP3K11, MAP3K7, MAP4K5, MAPDA, MAPK7, MAPRE1, MARCHF9, MARCKSL1, MARK2, MAVS, MBL2, MBOAT7, MBTPS1, MCM3AP, MDK, MDM2, MECP2, MED28, MEF2C, MESD, MFN1, MFSD8, MIA3, MIB1, MICALL1, MIF, MISP, MKS1, MLH1, MLST8, MMEL1, MMP1, MMP12, MMP19, MMP2, MOBP, MOV10, MPL, MPST, MPV17, MRGPRX2, MRPL17, MRPS6, MSH3, MSH4, MT-ATP8, MT1M, MTHFD1, MTIF3, MTM1, MTMR6, MTMR8, MTMR9, MTOR, MUS81, MX1, MXI1, MYC, MYD88, MYEF2, MYL7, MYO18A, MYO19, MYO1B, MYO1C, MYOCD, MZB1, N4BP1, NACC2, NADSYN1, NAGLU, NALF1, NANS, NAPEPLD, NCAPH, NCBP2, NCK2, NDE1, NDN, NDNF, NDST1, NDUFA13, NDUFAF2, NDUFB3, NDUFB6, NDUFS4, NDUFV3, NEDD1, NF1, NFAM1, NFE2L2, NFYC, NKX3-2, NKX6-3, NLGN1, NLGN2, NLN, NLRC4, NLRP12, NLRP3, NMB, NME1, NMNAT2, NOB1, NOD2, NOG, NOP53, NOP56, NOS2, NOS3, NOTCH3, NOTO, NOX1, NPFFR1, NPRL3, NPSR1, NPTN, NQO1, NR1D1, NR1H2, NR2E1, NRARP, NRP2, NRXN1, NRXN2, NSA2, NSMCE1, NSMCE3, NSMF, NT5C2, NT5C3B, NTRK2, NUP133, NUP205, NUP58, NUP88, OCA2, OFD1, OGDHL, OLA1, OR10H4, OR10J5, OR11A1, OR1S1, OR2AJ1, OR2K2, OR2T11, OR5M9, OR6B3, OSBP, OSBPL5, OXCT1, OXSM, P2RX2, P2RX6, P2RY1, P2RY2, P4HA2, PABIR1, PAK1, PAK3, PAK5, PARPBP, PASK, PAX2, PAX6, PCBD1, PCCA, PCDHGB6, PCK1, PCNT, PCYOX1L, PDCD4, PDE12, PDE4B, PDE8B, PDGFA, PDGFRA, PDGFRB, PDXDC1, PELI1, PEX13, PFKL, PGAM5, PGC, PGM2, PHF14, PHOSPHO2, PIAS4, PIDD1, PIGB, PIGU, PIH1D1, PIK3CG, PITPNA, PKD1L1, PKD2, PKN3, PLBD2, PLEKHA1, PLEKHG6, PLGLB1, PMAIP1, PMS2, PNKP, PNPLA3, PNPLA8, POLB, POLD2, POLE, POLR1H, POLR2D, POLR2F, POLR2G, POLR2J, POLRMT, POP1, POT1, POU2F1, POU6F2, PPARGC1A, PPHLN1, PPM1D, PPP1CC, PPP1R15B, PPP1R35, PPP1R3F, PPP2R1A, PPP2R2B, PPP2R5B, PPP3CA, PPP3CC, PPP3R1, PRAG1, PRDM10, PRELID3B, PREPL, PREX1, PRIM2, PRKAA1, PRKCA, PRKCD, PRKN, PRMT1, PROX1, PRPF6, PRSS50, PRXL2C, PSD, PSEN1, PSMB11, PSMB6, PSMC1, PSMD10, PSMD8, PSMD9, PTBP2, PTCH1, PTEN, PTGER2, PTH1R, PTHLH, PTK2B, PTK6, PTK7, PTPN2, PTPRA, PTPRC, PTPRO, PTPRQ, PTPRS, PTTG1IP, PUM2, PYDC1, QRICH2, QTRT2, RAB13, RAB15, RAB1B, RAB26, RAB27B, RAB44, RAB8A, RABL2A, RAC1, RAC2, RAD1, RAD50, RAD51C, RAD9B, RALGAPA1, RALGDS, RAN, RANBP3L, RANGRF, RARA, RARG, RARRES2, RASA3, RASAL1, RASGRF2, RAX, RB1, RBBP4, RBBP7, RBFOX2, RBPJ, RECQL5, REXO1, RFTN1, RGN, RGPD5, RGS2, RGS4, RHBDD3, RHEX, RHNO1, RICTOR, RIMS3, RIOK3, RIPK2, RIPOR2, RIPPLY2, RND2, RNF168, RNF19A, RNF213, RNF34, RNF6, ROCK1, ROCK2, RPA4, RPL14, RPL39, RPL3L, RPN1, RPS29, RPS6, RPS9, RRAGC, RRS1, RUNDC1, RXRA, RYR1, S1PR1, S1PR3, SAA1, SASH3, SATB1, SAXO1, SCARB1, SCGB1A1, SCHIP1, SCN9A, SCNN1A, SCNN1B, SDC1, SDCBP, SDCBP2, SDHAF2, SDK1, SEC13, SEH1L, SELENOF, SELENOK, SEMA3D, SEMA5A, SEPTIN12, SEPTIN4, SERPINA12, SERPINB13, SETDB2, SEZ6, SF1, SF3B3, SFN, SFRP1, SFRP2, SFTPD, SFXN5, SH2B3, SH2D5, SH3BP4, SH3D19, SH3GLB1, SH3RF1, SH3RF3, SHARPIN, SHC1, SHH, SHISA7, SHISA9, SHMT1, SIRT1, SIRT6, SLAMF1, SLC10A5, SLC13A1, SLC13A2, SLC17A8, SLC18A1, SLC22A16, SLC22A2, SLC25A21, SLC25A23, SLC25A24, SLC25A33, SLC25A38, SLC26A3, SLC29A2, SLC2A4, SLC30A8, SLC38A9, SLC39A14, SLC3A2, SLC43A1, SLC44A1, SLC4A4, SLC6A13, SLC7A1, SLC7A6, SLC8A2, SLC8A3, SLC9A3, SLCO4A1, SLU7, SMAD2, SMAD4, SMAP1, SMARCA4, SMARCD3, SMC6, SMG7, SMO, SNAI2, SNAP23, SNCA, SNCG, SNED1, SNRPC, SNRPF, SNX13, SNX19, SNX3, SNX5, SNX7, SNX9, SOCS1, SOCS3, SOCS4, SOD1, SOX13, SOX17, SPACA6, SPAG17, SPATA7, SPC24, SPC25, SPINK2, SPINK9, SPOCK1, SPOP, SPRED2, SPTAN1, SPTBN4, SQSTM1, SRD5A1, SRGAP1, SRPX2, SSTR2, ST8SIA3, STAB2, STAU1, STAU2, STC1, STEAP3, STEAP4, STIM1, STOML2, STRA6, STRADB, STX12, STX8, SUCO, SUMO1, SUN1, SUPT16H, SUPT20HL2, SUSD4, SUZ12, SYNGAP1, SYNJ1, SYT2, TAB2, TAC1, TACR1, TAF1, TAF7, TAOK1, TAOK2, TAOK3, TARDBP, TAS2R40, TASL, TAX1BP3, TBC1D13, TBC1D14, TBC1D9B, TCP1, TDRKH, TDRP, TENM2, TENT2, TFAP2A, TFG, TFIP11, TGFB1, TGFB2, TGFBR3, THADA, THBS1, THEM5, THNSL2, THSD1, THUMPD2, TIAM2, TICAM1, TIMM10, TJP2, TLE1, TLR4, TLR9, TMC4, TMCO1, TMEM100, TMEM106A, TMEM131L, TMEM38B, TMEM39A, TMOD3, TMPRSS15, TNF, TNFAIP3, TNFSF10, TNIK, TNKS, TNNI3K, TNPO3, TNR, TOPBP1, TP53, TPH2, TPM1, TPRKB, TRAF6, TRAT1, TREML1, TRIB2, TRIM24, TRIM33, TRIM67, TRPC1, TRPM4, TTBK1, TTC36, TTLL6, TTLL8, TTN, TUBA1C, TUBB2B, TULP3, TWIST1, TWNK, TXNDC5, TXNL4A, TYR, UBA52, UBE2N, UBL4B, UBQLN1, UBQLN2, UBQLNL, UCN, UCP3, UFD1, UFL1, UHMK1, ULBP3, ULK2, UQCC2, UQCRC1, UQCRQ, USF1, USP17L2, USP18, USP36, USP44, USP7, USP9X, VAMP4, VDAC1, VEGFB, VEGFC, VEZF1, VIL1, VMP1, VPS18, VPS33B, VPS35L, VPS37D, VPS4A, VPS54, VPS72, VTN, WASHC5, WBP2, WDR48, WDR83OS, WDTC1, WFDC10A, WHRN, WNT11, WNT2B, WNT3A, WNT5A, WNT6, WNT8A, WRAP53, WRN, XPOT, YTHDF3, ZBTB7A, ZC3H4, ZC3H8, ZNF296, ZNF417, ZNF543, ZNF554, ZNF596, ZNF841, ZYX

Column: mmc5.xlsx-h_all_v2022_1_Hs_symbols-Unnamed_149
Genes (1299): A4GNT, AATF, ABCC1, ABCC3, ABCG1, ABITRAM, ABL1, ACADM, ACE, ACE2, ACER2, ACKR3, ACSBG2, ACSL1, ACTB, ACTC1, ACTN3, ACVR1, ACVR2B, ACVRL1, ADAM10, ADAR, ADCY2, ADRA1B, ADRA2B, ADSS2, AGAP3, AGBL4, AGL, AGO2, AGO4, AGRN, AGTR1, AHNAK, AKAP8L, AKIRIN2, AKTIP, ALAD, ALCAM, ALDH1A2, ALKBH1, ALOX15B, ALOXE3, ALS2, AMHR2, AMPH, ANG, ANKRD54, ANO1, ANO7, ANOS1, ANXA1, ANXA8, AP1G1, AP1G2, AP3B1, AP3B2, APC, APOA1, APOA2, APOC3, APOE, APP, AQP11, AQP9, ARF3, ARG1, ARHGAP18, ARHGAP23, ARHGAP35, ARHGEF25, ARHGEF26, ARNT, ASB2, ASB3, ASB9, ASCL2, ASGR1, ASNS, ASPA, ATAT1, ATF2, ATF4, ATIC, ATL3, ATP11A, ATP11C, ATP13A2, ATP1A3, ATP1B1, ATP2B3, ATP6V1D, ATP6V1E2, ATP7A, ATP7B, ATXN2, AVP, AXIN1, AXIN2, AXL, AZU1, B2M, B3GALT2, B4GALT6, BARD1, BCAN, BCAS3, BCL11B, BCL2L2, BDKRB2, BIN1, BIN3, BLOC1S5, BMI1, BMP2, BMP7, BMPR1A, BRAF, BRCA1, BRD4, BUB1B, C15orf62, C1orf210, C2CD2L, C4BPA, CA7, CABP4, CABS1, CACHD1, CACNA1C, CACNG7, CADM2, CALB1, CALCA, CAMSAP1, CAND1, CANX, CASP3, CASQ1, CCDC124, CCDC186, CCDC40, CCDC66, CCKBR, CCL2, CCL23, CCL24, CCL8, CCN1, CCN3, CCNA2, CCND1, CD180, CD209, CD274, CD2AP, CD320, CD36, CD69, CD74, CD79A, CD81, CDC20, CDC27, CDC42BPB, CDC42EP4, CDC6, CDHR3, CDIP1, CDON, CDS1, CENPH, CENPN, CEP131, CEP152, CEP63, CFAP91, CGAS, CGNL1, CH25H, CHD4, CHEK2, CHMP3, CHMP4A, CHMP5, CHODL, CHRM4, CHRNB3, CHRNG, CIRBP, CKAP2, CKMT2, CKS1B, CLASP2, CLCN2, CLCNKA, CLDN11, CLEC4F, CLEC4G, CLEC7A, CLIP3, CLK2, CLTC, CMA1, CMKLR1, CNGA3, CNGB1, CNOT1, CNOT6, CNOT7, CNR1, CNTF, COG8, COL1A1, COL2A1, COL3A1, COL4A4, COL4A5, COP1, COPG2, COQ8A, CORO1C, COX17, COX5B, COX6B2, COX7A1, COX7B, COX8A, COXFA4L3, CPD, CPNE1, CPSF4, CPT1A, CR1, CRACR2A, CREBBP, CREM, CRIPTO, CRKL, CRLF3, CROCC, CRTC1, CRYGA, CRYZL2P-SEC16B, CSF3, CSGALNACT2, CSH2, CSNK1A1L, CSNK1E, CSNK2A1, CST11, CST2, CTHRC1, CTNNA1, CTSL, CTTN, CX3CL1, CXADR, CXCL9, CXXC4, CYBA, CYCS, CYFIP1, CYFIP2, CYP17A1, CYP27B1, CYP2D7, CYP3A43, CYP4F11, CYP4F2, CYP4F22, CYP7B1, D2HGDH, DAB1, DAB2, DAB2IP, DAD1, DAG1, DAGLA, DAXX, DBI, DBN1, DCP1B, DCTN2, DDIT3, DDRGK1, DDT, DDX19B, DDX3X, DDX51, DECR1, DEDD, DEFA1, DEFA3, DEFB114, DEGS1, DHRS7, DHX9, DIRAS1, DISC1, DLX3, DMP1, DMPK, DNAJC11, DNAJC3, DNASE2, DNM1, DNMT1, DOCK4, DONSON, DPEP1, DPM3, DPP4, DPP6, DPY30, DPYSL3, DRC4, DRD1, DRD2, DRD5, DRP2, DST, DTD1, DUSP10, DUSP22, DVL1, DVL2, DYNC1H1, DYNC2H1, DYNLL1, DYNLRB2, DYNLT1, DYRK2, DZIP1, E2F6, EBI3, ECI2, EDN1, EDNRA, EDNRB, EFHC1, EFHC2, EFNA5, EGR1, EGR3, EHBP1, EHD3, EIF2S3B, EIF3C, EIF4A1, EIF4A2, EIF4E, ELN, ELP3, EMB, EME2, EML1, EMP2, EMX1, ENG, ENO1, ENPP7, ENTPD3, ENTPD6, EOMES, EPB41, EPB41L5, EPHA1, EPHA2, EPHB1, EPHB2, ERI1, ERMN, ERO1A, ESR1, ETFA, EVL, EXO1, EXOSC10, EXOSC4, EXOSC7, EZR, F13A1, F2R, F8, FABP5, FADD, FAT4, FAU, FBH1, FBXO5, FBXO9, FBXW7, FCGR1A, FCGR2B, FCHSD1, FCRL3, FDPS, FEZF2, FFAR2, FGF10, FGF21, FGF3, FGFR2, FGFR3, FHOD1, FIGNL2, FKBP1A, FLCN, FLNA, FLRT2, FLT1, FNIP1, FOLR3, FOS, FOXI1, FOXN4, FOXP1, FOXP3, FOXS1, FRMD1, FSCB, FSCN1, FSCN3, FXR1, FZD1, FZD2, GAB1, GABBR1, GABRA2, GAL3ST1, GALR1, GANC, GATM, GBA1, GBF1, GCH1, GCLC, GDF10, GDF2, GDPD5, GEMIN5, GET4, GGH, GGN, GH1, GINS2, GIPR, GJA1, GJB1, GJC2, GLI1, GLI2, GLIS3, GLO1, GLRA1, GML, GNA12, GNAQ, GNG2, GOLGA8S, GOSR1, GPAT4, GPC2, GPR15LG, GPR20, GPR27, GPR65, GPSM1, GPX1, GRB2, GRID1, GRIK2, GRIN2A, GRK2, GRM1, GRM6, GRN, GSK3A, GSK3B, GSN, GSPT2, GSTA3, GSTM1, GTPBP4, GUCA1C, GUCY1A1, GUCY1A2, H1-2, H2AC19, H2AC8, H2BC11, H2BC12L, H3-3A, H3C15, H3C3, H4C1, H4C11, H4C3, H4C5, HACL1, HAS1, HAT1, HAVCR2, HAX1, HBEGF, HCN2, HCRT, HDAC2, HDAC3, HECW1, HENMT1, HEXIM2, HEY1, HGF, HGS, HHEX, HIPK1, HIPK2, HLA-A, HLA-B, HLA-DMA, HLA-DPB1, HLA-DQA2, HLA-F, HMGB2, HMGCS2, HOXA7, HPN, HPS6, HRAS, HSD17B12, HSD3B2, HSF2BP, HSF4, HSP90AA1, HSPA1A, HSPA8, HSPB1, HSPE1, HTR2A, HTR2B, HTR3C, HTR4, HTRA3, HYAL1, HYI, ICOSLG, ID2, IER3IP1, IFI27, IFNA5, IFNA8, IFNAR1, IFNB1, IFNG, IFNL1, IFT88, IL10, IL12B, IL13, IL13RA2, IL16, IL18, IL18R1, IL23A, IL2RG, IL33R, IL4, IL5, IL6, IL6ST, IL7R, ILDR2, INHBA, INHBB, INPP5B, INPP5E, INPP5F, INPP5J, INVS, IPO5, IRAG2, IREB2, IRS2, ISG20, ITGA1, ITGA3, ITGAD, ITGAV, ITGB3, ITGB3BP, IVL, JAG1, JAM3, JCAD, JMJD6, JPH3, JPT2, JUND, JUP, KANK1, KASH5, KAT2B, KAT6A, KAT8, KBTBD7, KCNA3, KCNB2, KCNC1, KCNC3, KCNE1, KCNIP2, KCNJ2, KCNJ4, KCNK3, KCNK5, KCNMA1, KCNMB2, KCNMB4, KDM1A, KDM2B, KEL, KIF18A, KIF20B, KIF22, KIF2B, KIF3A, KIT, KL, KLC3, KLHL3, KMT2D, KRT15, KRT16, KRT8, KRT82, KRTAP4-1, KRTAP5-11, KRTCAP2, L3MBTL2, LAD1, LAMP5, LAMTOR3, LDHA, LEP, LETMD1, LHX2, LHX3, LIF, LIG4, LIN37, LIN7C, LIN9, LIPM, LMNB1, LMO7, LOXL3, LPCAT2, LPIN2, LRFN1, LRIF1, LRP4, LRP6, LRRC15, LRRC7, LRRK2, LRRN1, LRRTM1, LSR, LTBP2, LTBR, LTF, LURAP1, MACF1, MAD1L1, MAGED1, MAGOH, MALRD1, MAP10, MAP1A, MAP1LC3C, MAP2K1, MAP2K5, MAP3K20, MAP3K4, MAP4K1, MAPK11, MAPK15, MAPK3, MAPK8IP2, MAPRE3, MARF1, MARVELD3, MBOAT2, MBTPS2, MC2R, MCC, MCM8, MCU, MECP2, MED4, MEFV, MEGF11, MEIG1, MEN1, MEOX1, METTL2A, METTL8, MFSD12, MGAT5B, MICAL1, MICAL3, MIDN, MISP, MKI67, MKRN2, MLLT1, MLST8, MMP12, MMP2, MMP3, MOS, MOV10, MPC1, MPC2, MPP1, MRNIP, MRPL28, MRPS5, MSH4, MSH5, MSX2, MT-CO1, MT1X, MTA1, MTDH, MTHFD1, MTHFD1L, MTMR7, MUL1, MYC, MYD88, MYF5, MYL11, MYO5A, MYO9A, MYOD1, MYOZ1, NACC1, NAV3, NCAM1, NCK1, NDEL1, NDOR1, NDUFA12, NDUFA13, NDUFS4, NDUFS5, NEDD4, NEDD9, NF2, NFATC4, NIM1K, NINJ1, NKX2-5, NLRP10, NLRP3, NLRP6, NME9, NMNAT2, NMS, NOC2L, NODAL, NOG, NOL8, NOS2, NOS3, NOTCH1, NOXO1, NPEPL1, NPRL3, NR0B1, NR4A1, NRBP1, NRBP2, NRP1, NRXN2, NSUN3, NUCKS1, NUP214, NUP58, NUP98, NUS1, NXT1, OCRL, OPN1SW, OPRM1, OR10H3, OR10J5, OR10Q1, OR1C1, OR2T8, OR5T2, OR6C65, OR7A17, OSBPL6, OSGIN2, OSM, OTOR, OXSR1, P2RY1, P2RY2, PADI4, PAK6, PALB2, PARD6A, PARL, PAXIP1, PCDH15, PCDH20, PCDHGB5, PCK1, PCK2, PCLAF, PDCD10, PDE1C, PDE3B, PDE4B, PDE5A, PDGFA, PDGFRA, PDIA3, PDPK1, PEA15, PENK, PFKL, PFKM, PHB1, PHF2, PHLDA1, PHYH, PI4K2A, PICALM, PID1, PIDD1, PIERCE1, PIK3CA, PIK3CB, PIK3R1, PIK3R2, PIK3R3, PIKFYVE, PINK1, PITX2, PKD2L2, PKN1, PLA2G10, PLA2G2F, PLA2G3, PLA2G4A, PLCG1, PLCG2, PLEKHF1, PLK1, PLOD3, PLXNA3, PLXNA4, PM20D1, PML, PNPLA4, POLA1, POLD4, POLDIP2, POLE2, POLE4, POLR2D, POLR2K, POM121C, POU4F1, PPARD, PPM1A, PPP1R12A, PPP1R16B, PPP1R36, PPP1R3C, PPP1R9B, PPP2CA, PPP3CA, PPP3R1, PPP3R2, PRAP1, PRDM1, PRDM11, PRDM14, PRELID1, PRKAA2, PRKCI, PRKDC, PRKN, PRMT5, PRMT6, PRODH, PROK1, PRPF6, PRRX1, PRSS8, PRTG, PSCA, PSMA1, PSMA8, PSMB11, PSMB7, PSMB8, PSMB9, PSMD1, PSMD2, PTEN, PTGER3, PTK2, PTN, PTPMT1, PTPN1, PTPN2, PTPRD, PTPRE, PTPRG, PTPRJ, PTPRK, PTPRN, PTPRO, PWP2, PXN, PYCARD, QPRT, RAB11A, RAB11B, RAB11FIP2, RAB11FIP3, RAB1A, RAB26, RAB27A, RAB3A, RAB6C, RAB8A, RAC1, RAD21, RAET1G, RAF1, RAN, RANBP2, RANBP3, RAP1A, RAP2A, RARA, RARG, RASAL3, RBBP7, RBL1, RBM38, RBM4, RBM44, RBPJ, RBPMS2, RC3H1, RCC2, RCHY1, RECQL5, RELB, RELN, RETN, RFNG, RFX3, RFX6, RGCC, RGL1, RGL4, RGS7BP, RHBDF1, RHOA, RIC1, RIF1, RIN1, RIPK3, RNASEK, RNF186, ROBO1, ROR1, RPAIN, RPAP2, RPGR, RPGRIP1L, RPL27A, RPL30, RPN2, RPS2, RPS6KB1, RPS7, RPUSD3, RRP12, RRP8, RSPH4A, RTN3, RUVBL1, S100B, S1PR4, SAP30, SCAMP4, SCAMP5, SCGB2A1, SCN1A, SCN3B, SCNN1B, SCNN1D, SCP2, SCX, SDC3, SEC23IP, SELP, SEM1, SEMA3E, SEMA7A, SEPTIN2, SERPINA9, SERPINB3, SERPINF1, SERPINI2, SETSIP, SETX, SF1, SFRP1, SFT2D1, SFXN2, SGF29, SGPP1, SHB, SHISA9, SHLD2, SHMT2, SIM2, SIPA1L1, SIRT1, SIRT2, SIRT4, SIRT7, SLAIN1, SLAMF1, SLC10A3, SLC13A2, SLC16A2, SLC17A1, SLC18A1, SLC18A2, SLC22A13, SLC22A8, SLC24A4, SLC25A14, SLC25A29, SLC25A44, SLC25A46, SLC25A5, SLC27A1, SLC28A2, SLC30A5, SLC30A7, SLC36A1, SLC39A3, SLC3A2, SLC52A2, SLC6A18, SLC6A5, SLC7A1, SLC7A2, SLC7A8, SLC8A1, SLC9A1, SLC9A7, SLCO1C1, SLF1, SLITRK4, SLN, SLURP1, SLX1A, SMAD2, SMAD3, SMAD7, SMARCB1, SMARCE1, SMC1A, SMC3, SMG5, SMO, SMPD1, SMPD3, SNAI1, SNAI2, SNAP25, SNAP91, SNCAIP, SNRPD1, SNX27, SNX5, SORCS3, SORD, SORL1, SOST, SOX10, SOX17, SPARC, SPART, SPATA25, SPATA6, SPINK8, SPN, SPOCK3, SPP1, SPRY3, SPTB, SPTBN2, SPTBN5, SPX, SQLE, SRC, SRGAP2, SRPK1, SRPK3, SRSF12, SSTR3, STAM2, STC2, STIMATE, STK3, STRC, STRN, STX1B, SUGT1, SULF2, SUN1, SUPT6H, SURF1, SWAP70, SYNJ2, SYNPO2L, SYT2, TADA1, TAF9, TAF9B, TAFAZZIN, TAOK1, TAS2R41, TBC1D13, TBC1D16, TBC1D19, TBC1D21, TBC1D24, TBC1D28, TBXA2R, TCF7L2, TDG, TDRD5, TEAD4, TEC, TECR, TENT2, TET1, TFIP11, TGFB1, TGFB3, TGFBR1, TGFBR2, THBS1, THRA, THY1, TIGAR, TIPE3, TIRAP, TLE2, TLE6, TMED3, TMEM107, TMEM184A, TMEM190, TMEM204, TMIGD2, TMOD2, TMOD4, TMSB4X, TMTC3, TNF, TNFRSF19, TNFSF11, TNFSF15, TNFSF4, TNKS, TOB1, TOGARAM2, TOM1L2, TOP2A, TOX, TP53, TP53INP1, TPH1, TPP1, TRA2B, TRAF4, TRAF6, TRERF1, TREX1, TRHR, TRIB3, TRIM15, TRIM25, TRIML2, TRPC5, TRPM7, TRPV1, TRPV4, TSC1, TSPYL4, TTC36, TTC8, TTLL9, TTN, TUBA1A, TWIST1, TXN, TYMS, TYRP1, UBC, UBD, UBE2B, UBE2F, UBE2L5, UBE2V1, UBQLN1, UCHL1, UCN, UCP2, UGT2B7, UNC5B, UQCC2, UQCRFS1, USH2A, USO1, USP42, USP47, USP51, UVRAG, VDAC1, VDAC2, VEGFA, VEGFD, VGLL2, VIL1, VIP, VIPAS39, VIPR2, VPS13B, VPS33A, VPS36, VPS37D, VPS4A, VPS4B, VSTM4, VTN, VWF, WASHC2C, WASHC4, WBP2, WDR19, WDR72, WDTC1, WNT11, WNT4, WNT7A, WNT7B, WNT9B, WTIP, XPA, XPO1, XRN1, YLPM1, YRDC, YTHDC1, YWHAE, ZBTB46, ZCCHC4, ZFP36, ZFP36L1, ZFYVE26, ZGPAT, ZMIZ1, ZNF493, ZNF548, ZNF555, ZNF598, ZNF813, ZP4, ZPR1
